Source: Rummagene, which extracts columns of genes from supplementary tables. Genes are given as human symbols even where the study used another organism, and not in the table's order.

Genes (333): AAGAB, AASS, ABHD2, ACACA, ACER3, ACSM1, ACSS3, ADCY5, ADPGK, AFMID, AKT3, ALG1, AMACR, AMY2B, ANKRD13C, ANKRD27, ANO4, ANO6, AQR, ARHGAP10, ARHGAP12, ARID1B, ATG5, ATG7, ATL2, ATP2C1, ATP8A1, ATP9B, ATPAF2, ATRNL1, ATXN10, AXIN1, BBS9, BBX, BDP1, BMP1, BMPR1B, BOC, BTBD7, C1orf116, C9orf152, CABCOCO1, CACHD1, CAMK2D, CAMKK2, CAPN7, CAPZA1, CARM1, CATSPERE, CCDC126, CCDC169, CCDC91, CDK17, CDK8, CEP192, CEP70, CERS6, CHPT1, CHSY1, CLASP2, COCH, COG2, COL28A1, COPG1, CPLANE1, CPNE3, CPNE4, CPT1A, CSPP1, CTBP2, CTC1, CUX1, DAPK1, DCP2, DENND1B, DEUP1, DMD, DNA2, DNAH14, DNMT3A, DOCK1, DOP1B, DYM, DYNC2H1, DYRK1A, EEF2K, ELF2, EML5, ENOPH1, EPHA7, EPSTI1, ERBIN, ERGIC1, ESRP1, ESYT2, EVA1C, EVI5, EXOC6B, FAM13B, FAM169A, FAM193B, FASN, FCHSD2, FGFR2, FKBP5, FNDC3B, FTO, GALNT7, GCAT, GDI2, GLS, GMPS, GOLPH3, GSE1, GSK3B, GTF2A1L, GTF2I, HECTD1, HECTD2, HERC4, HERPUD2, HGS, HGSNAT, HIF3A, HIPK3, HMGCLL1, HTT, IBTK, IFT38, IPO11, IPO7, ITCH, ITGA7, ITGB8, KANSL1, KANSL1L, KCNQ5, KDM1B, KDM4B, KDM4C, KIFAP3, KLHDC1, KLHL24, KLK3, L3MBTL4, LARGE1, LARP4, LCLAT1, LDAH, LMBR1, LMLN, LPAR1, LPGAT1, LPP, LRCH3, LSM14A, MAP3K4, MAP3K5, MAP4K5, MAPK10, MAPKBP1, MBOAT2, MCCC2, MCTP2, ME1, METTL25, MICU2, MIGA1, MOB3A, MON2, MPND, MPPED2, MROH1, MTCL2, MTDH, MTM1, MYH11, MYO5B, MYOF, NAA35, NAALADL2, NARS2, NBEA, NBR1, NCOA1, NEDD4L, NEO1, NFATC3, NID1, NNT, NOM1, NOX4, NPAS3, NPNT, NUP153, NUP93, OAT, P4HB, PARN, PARVA, PATL1, PCNX2, PDE4B, PDIA4, PDIA5, PGAP1, PHF14, PHIP, PHKB, PICALM, PLCD4, PLEKHA5, PLEKHH2, PMS1, POLL, PPIG, PRH1, PRKAG2, PSEN1, PSME4, PTK2, PTPN4, PTPN9, PTPRK, R3HDM2, RAB3D, RASGRF2, RBM14-RBM4, RBM47, RBM6, RBPMS, RDX, REPS1, RMDN2, RNASEH2B, RNF38, RNGTT, ROR1, RPA1, RPL17-C18orf32, SCAF8, SCLT1, SCMH1, SCUBE2, SDK1, SEC23A, SEC31A, SEC63, SEMA3D, SEPTIN6, SEPTIN7, SETBP1, SETD5, SETDB2, SFMBT1, SHANK2, SIN3A, SIPA1L3, SLC14A2, SLC30A6, SLC44A4, SLC45A4, SLC4A4, SLC9A8, SLCO5A1, SLF2, SLTM, SMAD5, SMARCB1, SMC3, SMCHD1, SOBP, SOX13, SPAST, SPON2, SSBP2, ST8SIA1, STAMBPL1, STK3, SUPV3L1, TAMM41, TBC1D12, TENM1, THADA, TIMM23, TM7SF3, TMC5, TMCC1, TMPRSS2, TNFRSF21, TNIK, TNS3, TOM1L2, TOP6BL, TPST1, TRIO, TRIP12, TRPM4, TTC28, TTC6, TUBGCP3, TUT4, TUT7, UBAP2, UBE2D2, UBE3D, UBR3, UHRF2, UIMC1, UQCC1, USP31, USP43, UTRN, WDR20, WDR41, WDR93, WRNIP1, ZBTB44, ZC3H12C, ZC3H14, ZEB1, ZFP57, ZFX, ZMYM4, ZNF124, ZNF208, ZNF483, ZNF532, ZNF562, ZNF674, ZP3, ZRANB1, ZSWIM5
Column: 12943_2022_1598_MOESM1_ESM.docx-6-Gene_ID
Caption: the study cohort from the First Affiliated Hospital of Nanjing Medical University (Supplementary Table S**1**)  Additional file 1: Figure S1. (A) Relative expression of CAMK2N1 levels in PCa tumor and adjacent normal tissues by qRT-PCR. (B) The correlation analysis between the expression levels of CAMK2N1 and PRMT5 in tissues from patients with PCa (n = 248; r = -0.4279, P < 0.01). Figure S2. shRNAs-mediated PRMT5 or CAMK2N1 silencing in PC-3 and DU145 cells was verified by Western blot. Hsp 70 was used as an endogenous control. Figure S3. (A) The mRNA levels of PRMT5 in NC or miR-331-3p-transfected PC-3 and DU145 cells were verified by qRT-PCR. Data were showed as mean ± SD. #P > 0.05. (B) The protein levels of CAMK2N1 in NC or miR-331-3p-transfected PC-3 and DU145 cells were detected by Western blot. GAPDH was used as an endogenous control. Figure S4. (A)Restoration of PRMT5 expression in miR-331-3p-overexpressed PC-3 and DU145 cells was verified by qRT-PCR. (B) The expression of PRMT5 was examined by H&E staining in control, oe-miR-331-3p, oe-miR-331-3p + vector and oe-miR-331-3p + oe-PRMT5-treated xenografts tissues. Data are showed as mean ± SD. **P < 0.01. Figure S5. Expression profiles of circRNAs in human PCa. (A) Distribution of the identified circRNAs on human chromosomes. X-axis, the number of each chromosome; Y-axis, the number of circRNAs. (B) Circos plot depicting the distribution of circRNAs on human chromosomes. The outermost layer was a chromosome map of the human genome. The inner circles from outside to inside corresponded to distribution and expression of identified circRNAs on the chromosomes, distribution, and expression of significantly expressed circRNAs, respectively. (C) Composition of the identified circRNAs in terms of genomic origin. Figure S6. (A)The protein expression of PRMT5 was examined by H&E staining in control (NC) and circSPON2-treated xenograft tissues. Scale bar = 20 μm. (B) The mRNA expression of CAMK2N1 was determined by qRT-PCR in control (NC) and circSPON2-treated xenografts tissues. Data are showed as mean ± SD. **P < 0.01. Figure S7. Overexpression of circSPON2 promotes PCa cell proliferation and migration. (A) qRT-PCR analysis of circSPON2 and SPON2 mRNA in PC-3 and DU145 cells treated with vector or oe-circSPON2. (B-D) CCK-8, plate colony-formation and EdU incorporation assays were performed to determine the proliferation abilities of PC-3 and DU145 cells treated with vector or oe-circSPON2. (E) Image of subcutaneous tumor xenografts in vector or oe-circSPON2 groups. (F) The tumor growth curves of xenografts were plotted in vector or oe-circSPON2 groups. (G) The tumor weights of xenografts were evaluated. (H) Representative IHC staining micrographs of Ki-67 in tumor xenografts were conducted. Scale bar = 20 μm. (I and J) Wound healing and transwell assays were performed to determine the migratory capabilities of PC-3 and DU145 cells treated with vector or oe-circSPON2. Data were showed as mean ± SD. [...]

Genes (334): AAGAB, AASS, ABHD2, ACACA, ACER3, ACSM1, ACSS3, ADCY5, ADPGK, AFMID, AKT3, ALG1, AMACR, AMY2B, ANKRD13C, ANKRD27, ANO4, ANO6, AQR, ARHGAP10, ARHGAP12, ARID1B, ATG5, ATG7, ATL2, ATP2C1, ATP8A1, ATP9B, ATPAF2, ATRNL1, ATXN10, AXIN1, BBS9, BBX, BDP1, BMP1, BMPR1B, BOC, BTBD7, C1orf116, C9orf152, CABCOCO1, CACHD1, CAMK2D, CAMKK2, CAPN7, CAPZA1, CARM1, CATSPERE, CCDC126, CCDC169, CCDC91, CDK17, CDK8, CEP192, CEP70, CERS6, CHPT1, CHSY1, CLASP2, COCH, COG2, COL28A1, COPG1, CPLANE1, CPNE3, CPNE4, CPT1A, CSPP1, CTBP2, CTC1, CUX1, DAPK1, DCP2, DENND1B, DEUP1, DMD, DNA2, DNAH14, DNMT3A, DOCK1, DOP1B, DYM, DYNC2H1, DYRK1A, EEF2K, ELF2, EML5, ENOPH1, EPHA7, EPSTI1, ERBIN, ERGIC1, ESRP1, ESYT2, EVA1C, EVI5, EXOC6B, FAM13B, FAM169A, FAM193B, FASN, FCHSD2, FGFR2, FKBP5, FNDC3B, FTO, GALNT7, GCAT, GDI2, GLS, GMPS, GOLPH3, GSE1, GSK3B, GTF2A1L, GTF2I, HECTD1, HECTD2, HERC4, HERPUD2, HGS, HGSNAT, HIF3A, HIPK3, HMGCLL1, HTT, IBTK, IFT38, IPO11, IPO7, ITCH, ITGA7, ITGB8, KANSL1, KANSL1L, KCNQ5, KDM1B, KDM4B, KDM4C, KIFAP3, KLHDC1, KLHL24, KLK3, L3MBTL4, LARGE1, LARP4, LCLAT1, LDAH, LMBR1, LMLN, LPAR1, LPGAT1, LPP, LRCH3, LSM14A, MAP3K4, MAP3K5, MAP4K5, MAPK10, MAPKBP1, MBOAT2, MCCC2, MCTP2, ME1, METTL25, MICU2, MIGA1, MOB3A, MON2, MPND, MPPED2, MROH1, MTCL2, MTDH, MTM1, MYH11, MYO5B, MYOF, NAA35, NAALADL2, NARS2, NBEA, NBR1, NCOA1, NEDD4L, NEO1, NFATC3, NID1, NNT, NOM1, NOX4, NPAS3, NPNT, NUP153, NUP93, OAT, P4HB, PARN, PARVA, PATL1, PCNX2, PDE11A, PDE4B, PDIA4, PDIA5, PGAP1, PHF14, PHIP, PHKB, PICALM, PLCD4, PLEKHA5, PLEKHH2, PMS1, POLL, PPIG, PRH1, PRKAG2, PSEN1, PSME4, PTK2, PTPN4, PTPN9, PTPRK, R3HDM2, RAB3D, RASGRF2, RBM14-RBM4, RBM47, RBM6, RBPMS, RDX, REPS1, RMDN2, RNASEH2B, RNF38, RNGTT, ROR1, RPA1, RPL17-C18orf32, SCAF8, SCLT1, SCMH1, SCUBE2, SDK1, SEC23A, SEC31A, SEC63, SEMA3D, SEPTIN6, SEPTIN7, SETBP1, SETD5, SETDB2, SFMBT1, SHANK2, SIN3A, SIPA1L3, SLC14A2, SLC30A6, SLC44A4, SLC45A4, SLC4A4, SLC9A8, SLCO5A1, SLF2, SLTM, SMAD5, SMARCB1, SMC3, SMCHD1, SOBP, SOX13, SPAST, SPON2, SSBP2, ST8SIA1, STAMBPL1, STK3, SUPV3L1, TAMM41, TBC1D12, TENM1, THADA, TIMM23, TM7SF3, TMC5, TMCC1, TMPRSS2, TNFRSF21, TNIK, TNS3, TOM1L2, TOP6BL, TPST1, TRIO, TRIP12, TRPM4, TTC28, TTC6, TUBGCP3, TUT4, TUT7, UBAP2, UBE2D2, UBE3D, UBR3, UHRF2, UIMC1, UQCC1, USP31, USP43, UTRN, WDR20, WDR41, WDR93, WRNIP1, ZBTB44, ZC3H12C, ZC3H14, ZEB1, ZFP57, ZFX, ZMYM4, ZNF124, ZNF208, ZNF483, ZNF532, ZNF562, ZNF674, ZP3, ZRANB1, ZSWIM5
Column: 12943_2022_1598_MOESM1_ESM.docx-6-Gene_name

Paper: PMC9137111
